Source: Rummagene, which extracts columns of genes from supplementary tables. Genes are given as human symbols even where the study used another organism, and not in the table's order.

Genes (1061): CNPY3, RYR2, JPH1, CEPT1, CEMIP2, CNTLN, MKNK1, ADCY10, FOXO1, HECTD4, TOP2A, TMEM45B, PRDM2, XIRP2, URI1, FAT4, HAS1, IMPG1, FUBP1, ELL2, TEP1, B4GALT2, TSPAN33, HECW2, BLTP1, OSGIN2, PTPN4, DNAH6, RAPGEFL1, SHOC1, DOT1L, TXK, NAA38, PHACTR4, NOP14, SLC25A12, CSNK1E, CHD2, CPD, ACTL6A, FZD6, WWC3, TP63, OR4C15, LEF1, EXPH5, UGT2B17, RELCH, ZNF256, KIF24, PHF12, FRK, PRKCQ, CTTNBP2, POU2F2, CDH20, CEP44, ZFYVE9, SLF1, NAV1, RPS6KA5, CTDSPL2, LXN, ZNF268, DHRSX, PMFBP1, ZW10, YME1L1, CKAP5, GLCCI1, ZZZ3, SALL1, PCCA, PRPF8, UBE3C, GBF1, OPA1, CENPP, TSC2, CNOT4, OR11H6, SETBP1, CNOT6L, EGFL6, SNCA, AKAP11, SAT1, RAP1GAP, ANK3, FBXO22, GAK, OR5V1, CCNY, ERI3, PCNX1, UPF2, PTBP3, DYM, MLLT10, PRKCZ, ADGRG2, SND1, ZNF836, EXOC6, TRIP12, COX4I1, ATP9B, SEC14L4, C19orf18, TREML1, IGHMBP2, ROS1, PGBD4, RBM15, SMARCA1, GCOM1, INTS14, UTP25, ZNF99, NALF1, DYTN, PLK2, MED14, SUPT7L, NUDT19, GLT8D2, RWDD2A, LRP2, TCERG1, GPI, KIAA0408, RAPGEF2, TBC1D2B, GABRP, ARB2A, CRB1, IP6K1, SCIN, SSX3, AKT3, MAST4, SCUBE3, MMUT, RPL35A, RAB18, ETNPPL, DENND4C, UBA5, ELMOD3, ANO9, SCAMP3, SCFD1, ABCA4, CDK5RAP1, NEFM, ACBD5, DNAH10, ANKRD24, MACC1, SLC9A6, GPSM2, LARP4, EFCAB6, NOLC1, ERC1, GPR18, MCMBP, RHCG, LAMP2, RTN2, DOK5, FAS, OR56A1, LMBR1, FOXK2, NDUFA2, CCDC33, GALNT10, SNX6, PIK3R2, BOD1L1, MAP3K9, PDE1A, PPARGC1A, HERC1, BLTP3B, TAF13, TRIO, NUP153, WASF3, ITPR1, PIKFYVE, QTGAL, STPG2, ACVR1B, LYST, CDC42BPA, CPB2, DDX60, SIN3B, ARG2, MCF2L2, TLE4, KLRK1, HLA-DRA, CRYBA1, AFM, FBXL4, ADAMTS17, TMEM177, DYNC1I1, PCDHGB3, ZMYND12, MYCN, ZZEF1, PARP1, ACOT2, RPL37, GPR158, CDH17, TIMMDC1, WDR43, PITPNC1, PARVA, ACAD10, AASS, DOCK7, PLK4, GRIK2, KIF23, PTCD3, NUDT6, C5orf22, SEC24B, RIPOR1, GFPT1, GPATCH1, RXFP3, DDX17, DENND2A, CHD8, PAXBP1, PEX1, HMGCS1, SIM2, ABCA6, EFHC1, USP25, REV1, TMEM154, AR, FAM161A, NPTXR, TNKS, EPHA5, TAF1D, EIF1, SPAG17, PCYT1B, ANKS1B, ABR, ABCC9, RIPPLY2, USP9X, TRAM1L1, OAT, CDK13, RFT1, L3MBTL4, SLC38A8, ARHGAP21, SRSF6, ELOVL6, ARHGAP18, CCDC7, CCT3, FAM194C, NCKAP5, SF3B3, TMEM242, PPP1R3B, LRRC58, ZFHX3, NOVA1, USP33, ZNF491, FCGBP, CSMD3, SELENON, ZNF410, UBP1, NXT2, B4GALNT4, ST3GAL4, ZFR, FREM2, CEP57, HNRNPA1, TRIM4, NIPBL, CSMD2, CHN1, PRKD2, TEX15, SLC22A2, CSMD1, NNT, FAM20B, JARID2, MMP21, ARL13B, TTLL2, GLRA2, IFT80, MAP3K6, PLEKHH1, DNAH3, NXPH4, PRUNE2, LARP4B, DSG2, TBC1D1, DNAH8, FNDC1, TBX5, TANC1, CENPE, GTPBP10, SHROOM3, TTC21B, ATP11C, RUFY1, CRISP2, RPS3A, LARS2, XIRP1, PIK3CB, WDR76, JCAD, USH2A, DCHS2, MMP16, FBXW11, ABCC1, TRPM3, GTF3C2, TSACC, ZNF28, XPOT, LIN9, DRAM1, ALMS1, ATAD2, AP2B1, RIOK1, PHF10, KCTD9, ARHGAP15, HNRNPH3, TEKT3, ADSS2, ZNF761, KCNH2, MYH10, RGS12, RALGAPA1, IRAG2, FBXO4, ERICH6, SLC14A2, KREMEN1, ARID4B, AP3S1, TTC8, ZMYND11, CARF, CPS1, ITPRID2, ZNF184, USP9Y, OR51F1, CYP2C19, SNW1, YTHDF1, TAF1L, RTN4IP1, MAP3K4, EIF2AK2, PCDH17, AHNAK2, GMCL1, BBS9, TFDP2, SEC24A, TOX3, SELENOP, CASD1, ZNF586, TSPAN8, SEMA3A, TFPI, PIWIL3, TSGA10, MMP20, SCARB2, GLDC, RPS6KC1, SLC12A4, CEP76, MCC, ZNF318, ANKAR, PPP6R3, SLC7A2, NPC1, ARID2, EZR, USP6NL, ZMYND8, CPED1, PSMD11, SMU1, HOXA3, ZNF564, NLGN1, PCDHA2, NPY1R, DDX19B, MICAL2, MPP1, TMPRSS11D, BAZ1A, RO60, AGMO, KCTD10, CHMP1B, VWA8, VASP, ZNF442, IFNGR1, KIF3A, LHCGR, NUP210L, ZNF606, SUCO, COL6A3, HEATR1, HOXC8, ALDH8A1, KIF20B, EPS8L3, DNAH11, TENT2, NCKAP1L, AFG2A, ZNF480, MGA, TIGD7, CNGA3, SDCCAG8, ANKRD12, RRAGB, ATP1B2, SMC3, DOCK8, CEP126, COG3, UST, VPS13D, APPBP2, PLCB4, PHOSPHO1, CHRM3, CPNE4, NSD3, COCH, ZNF780A, COMMD5, ROCK1, DSG3, CCL7, AKAP9, EPC1, S1PR3, NRIP3, DNAAF11, AHI1, WDR48, CAPZA2, NLRP4, AMD1, GTSE1, ADGRA3, CNTNAP1, UBE3A, FAT1, KIF1C, TIMELESS, PCDHGA3, ANK2, SOD1, TERB2, LRFN5, MPDZ, MBTD1, CYP20A1, YTHDC1, CNIH3, TAOK3, GABPA, TTC39C, EIF4A3, TDG, AKAP6, NPHP1, MTRR, ZNF329, ANKRD30B, CTNNA2, FASTKD1, TRIM29, ATR, INPP5A, HEMK2, LOXL3, ATP6V1E1, SERPINB13, RSBN1L, FN1, CUL4A, VPS13C, DISP3, CILK1, SCOC, CHRNG, KIF18A, ENTHD1, BICRAL, DHX8, KRTDAP, BAALC, UTP15, SIN3A, PTPMT1, DNAJC13, SOS1, PLXNA4, TTLL4, SPEG, S1PR1, RAB27A, PMPCB, NLRP8, PRTFDC1, UTRN, NGLY1, PLEKHA5, CHD3, MAK16, GAN, SETX, DIAPH1, UBE2D4, PRR3, CCDC93, PCDHB14, CYP4B1, IPO13, DMXL2, DNAJC21, CCDC138, NCOA3, ARID4A, MFN1, SUPT5H, NDUFB1, DNHD1, TDRD10, NUP107, RANBP2, CD180, RAPSN, IPO5, PEX5L, CLK2, USP53, SLC9A1, BBOF1, FANCD2, ATP6V1B2, CST7, BCL10, GHITM, GALNTL6, SLAIN1, SLC38A6, HPRT1, GNB4, SLC24A2, CORIN, ARHGEF12, SMG1, ACACA, ZNFX1, LGALS1, MACF1, PTPRC, LAMB4, CSRNP1, PGBD2, AXDND1, LRPAP1, FBXO11, RNF141, MIA3, ITGB8, TRIT1, LSM11, PPP2R5C, MPHOSPH9, ZNF431, KRAS, RLN1, PIBF1, NPAS4, RXRB, TRAPPC8, CYP2C18, ANKRD7, PCLO, ATAD5, SETDB2, RTF1, LAMA4, OBSCN, RRM1, TACC1, EP400, ATP6V1A, TCP11L2, ATP8A2, BMP2K, MYCBP2, SBNO1, KRT28, PPP1R9A, SF3B1, KIF13A, UBAP2, GPBP1, COL12A1, CYRIA, NOL4, DPF2, KDM2A, CLDN8, BCL7B, TICRR, ZNF471, MTREX, RHOBTB1, ITGB2, ARFGEF2, CEBPZ, CSNK1G3, AKAP5, SNX29, GPNMB, PGM5, NTF3, DNM2, CADM3, CUL3, AGFG1, PRLR, CNTN1, CYP4F22, NPSR1, FRMPD2, HSPA9, BPNT1, PCDHB10, TAF6L, RABGAP1, KMT2C, SCN4A, CD302, RIF1, ZNF280D, CENPV, TMEM67, RBM25, ATG4A, AGFG2, RALGAPB, SMC2, ZBTB41, IFT74, ATG2A, HSPH1, GABRE, BAZ1B, GAB1, ZNF7, PSME4, RXRA, STK38L, FLT1, ZNF331, MCPH1, CLIP1, NAT10, ADRA2C, MYEF2, PSD4, BRWD3, UBD, BACE2, ATIC, SPEF2, BST1, RABGGTB, HRH1, PLEKHG1, THOC2, TBXAS1, KIDINS220, CHCHD3, GGNBP2, PNPLA6, RSPH1, RASA2, CD163L1, IFT122, AFF3, ADARB2, ADNP, MFSD8, MYOT, DNM1L, FHOD3, S100A10, CD99, ITPA, MYO15A, PLVAP, RTN4, MBNL1, ATG2B, ELP1, NADK2, PHTF1, ASPM, IL7R, GK5, PANX2, RTL3, RAB28, ETS1, VWA3B, NHLRC3, DHX32, TMEM87B, ZNF823, DNAI4, SYNE1, CCNYL1, ANKEF1, TNFSF11, RSPRY1, MOSPD2, FNDC3B, ANKHD1, MTFR1, C3, HMCN1, MAPKAP1, BCL2L13, LMO7, BATF, NCOA1, SCAPER, COX18, MTX2, C2CD3, RAD18, CNOT1, SLC27A3, CUBN, LRP4, ATP11B, POLQ, LVRN, CHD9, CIT, NPNT, HEATR6, TAS2R5, DSCAM, TPR, SLFN11, SEMA3E, MLLT3, THOC5, RPL14, SLC37A1, FOXA2, RGL1, EXT2, TERF2, ZFP91, SPRYD3, LHFPL7, HERC3, CAND1, ELL, SVIL, SEMA5B, BTK, PDCD11, CCNT1, RAD50, CACNA1A, CLEC2B, APBB2, LY75, RAB4A, GRIN2A, SULT2A1, GRPR, GABRG1, EMSY, CACNG2, TCP10L, KCNJ16, SNF8, B3GNT5, STAG1, SUGCT, ALDH18A1, KCNH7, CLTC, NCOR1, PLCH1, ANKRD49, RTKN, ACAP2, COXFA4, CLCN7, CENPH, TGFBRAP1, PIK3CA, SLU7, ZNF136, FBXO9, WDR75, SLC30A6, DAOA, SOCS6, GPR65, AGL, GRIA4, UGT1A3, LRRK2, SBSPON, ARL5A, ADAM18, PTRH2, PDE6C, SMARCE1, RASA3, SOCS5, CELF4, NMD3, PCDHGA5, PKD1L2, DNAH5, LRRC52, THOP1, RPS13, MDH1B, DNAH17, HJURP, BEND7, HIF1AN, INTS6L, MRPL14, ZC3HC1, FRYL, IFT88, NLRP2, ARHGAP12, MAN2A1, CEP70, SPAG1, HMG20A, PYGL, RASA1, OR8K3, TTLL5, SCAMP5, SLC25A13, SNX17, GOLT1B, KIF4A, CLCA1, XPNPEP1, PCDHGA2, CMSS1, WDSUB1, CNOT2, PREX2, DTL, CD274, RUFY4, NR5A1, KANSL1, RBM12B, STK26, PDCD6IP, EDRF1, PHACTR1, RAD51, LRP6, FLOT1, CHST10, DEFB113, PTPN18, NOVA2, RGS22, UBE3B, STAG2, NEUROD6, PLXND1, SCLT1, GNAQ, ITPR2, KIAA0586, WAC, NRG1, INTS4, MTPAP, SPTBN1, ZNF835, TSPAN17, DDI1, DCSTAMP, SYNE2, NBAS, THOC1, KIF5B, DUOX1, CNKSR2, DCPH1, TASOR2, SLC7A1, ABCB6, RPS27A, GTF2F1, OVGP1, SP110, UGCG, NRP1, NAA16, FMO1, NUP62CL, KCNMA1, TP53INP1, ZNF248, SYNJ1, FMN2, SLC35B4, SRRM1, GAPVD1, SCNN1B, PPIG, NOX4, SEMA3D, RELN, ZNF148, PKHD1L1, BBS2, ZIK1, PHF20L1, SLTM, SPMIP4, ST8SIA6, LRRTM4, SLC30A5, KCNJ2, PTCH1, MDN1, ADAMTSL3, DNAJC6, TLK2, TUBGCP5, ANKH, SMC4, SLC44A3, TDRD5, AKAP3, DYNC1H1, OSBPL8, MADD, ZNF708, CLCA2, PKN2, ATP5MG, DMD, TBC1D24, ATP10A, ZNF559, ABCB10, TTN, PARN, FXR1, NLRP10, PAK3, ITSN2, CCDC88A, SOCS2, GTF2A2, OCRL, SLC26A5, ILF3, NALCN, ZNF625, FOXJ3, TPO, MTHFD1, AP3B1, LRRC8B, PYDC1, OTOP3, TMX3, UBASH3B, CFAP70, SPATA31H1, IGSF22, UBE2K, RPL3L, LRRIQ3, UBR1, ITSN1, ADAM30, DOCK9, SMARCA2, ZFAND4, JAGN1, VPS13A, SLC39A11, AGR2, CAGE1, ATAD1, TNFSF4, MYO3A, SLC12A6, PHC3, ZNF624, HEPHL1, NOP58
Column: 41389_2022_411_MOESM21_ESM.xlsx-A7LX-gene
Caption: TCGA-SNP

Genes (120): PWP1, KLC2, ITGA4, MAGEA8, CSMD3, DIAPH3, PALLD, BMP2, COL6A3, KIF1B, SLC12A2, ZNF773, USP26, NPHP3, ETV6, WDR36, LOX, NUFIP1, FTMT, OR10G9, IGSF9B, USP47, DEAF1, NHS, ACOT12, TMTC3, POLR2A, WIPF1, LSM14B, NBEA, DNAJA2, PITPNM2, CPNE5, CEACAM18, CDCP2, STIL, WASF3, DIXDC1, FAF1, TBX15, CDKL5, MICAL2, SMCR8, SCRIB, PTPDC1, HM13, ZNF565, EHMT2, MTUS2, FBXL8, ING2, EPS15L1, TP53, KIF26B, CNTNAP5, GRIK5, RAPH1, BRINP2, KRTAP4-9, SAMHD1, DMXL1, MYO7B, ZBTB7B, KCNMA1, KRAS, DST, DPY19L3, TRIO, GORAB, EIF3A, PKD1, ADAM2, SLC5A10, CUL1, NAAA, ZNF257, NCOA3, PCDHGA2, EIF1AD, MUC2, SEMA6A, BAZ2B, TANGO6, MTMR1, CLTC, AGL, CIAO1, CCDC87, HFE, PRPS2, ARID3A, RADX, IVL, OR6C6, TENM3, THOC5, ELMO1, PHACTR1, ADAMTS5, ZNF66, MAGEB2, ZNF569, OR5B17, MEGF6, GTF2IRD1, PKDCC, VDAC2, KIFAP3, GRIP1, MRTFB, KCNQ5, ZNF521, PLXNA2, ITGA6, RASGRF2, AXDND1, RPL14, GFPT1, TTLL7, PCDH15
Column: 41389_2022_411_MOESM21_ESM.xlsx-A7M4-gene
Caption: TCGA-SNP

Genes (50): ARG1, ERBIN, ARMC3, PSME4, TBL3, AP3S1, MYOM2, DNAH8, LYZL2, CREBBP, GORASP2, OR2M5, PRUNE2, DHRS7C, CEP97, RYR3, RNF43, MAP4K1, TP53, ZDHHC5, PCOLCE, PCDHGA6, DNAH3, DIAPH2, AADACL3, CREBZF, STAB1, HRNR, WDR90, CSF3R, MYO9A, ENAM, FAM135A, CTNND1, POM121L12, OSBPL8, FNDC11, RASSF2, ODC1, ZC3H12A, OR11L1, MIA3, KRAS, ATG2A, ADGRD1, UMODL1, SPHKAP, ANKS1B, ADRM1, COL5A1
Column: 41389_2022_411_MOESM21_ESM.xlsx-A7OL-gene
Caption: TCGA-SNP

Genes (142): FAM184A, NXT2, C10orf71, CADM4, IFIH1, ZNF83, ARMC9, AOC2, ZFYVE26, SRSF4, PNKD, KRTAP10-6, OR51B2, TRAPPC14, LOXL1, CBLL2, TRO, SUGT1, ZNF217, MUC5AC, GPR156, POPDC3, EP400, SLC7A10, MAGEB4, EIF3D, JAKMIP1, CD96, OR13C2, PRL, MNDA, XPNPEP1, SC5D, CYP2R1, NCKAP5, XYLT1, AFF3, ECT2, ADAMTS16, ATP12A, ATP2B2, HDAC9, SEZ6L, CASP2, SH2B1, ZNF521, NDC1, SH3BP4, RTL9, GRM1, OR8B12, CTAGE1, DACH1, SRGAP1, CUBN, SCAP, NID2, OR52N5, ASRGL1, MUC16, OTUD7B, PRSS57, DBT, MED1, JAK1, EIF2AK2, TACR3, H2AC16, COL3A1, DCAF4L2, VIRMA, MRPS30, ZNF606, COL24A1, OR6X1, OR4Q3, PAPSS1, STK10, SECISBP2L, ZDHHC11B, PREX1, PRKDC, NEGR1, PTPRD, WIF1, GBP7, R3HCC1L, MEGF11, ADAMTS3, CLK2, MCM3AP, PIEZO2, ZBED4, STAC3, SHROOM4, PSG7, RHCE, CDC42, CTNNB1, OR2M7, XRN1, THY1, TMPRSS15, LRCH1, IL17C, PCDH15, RINT1, PRPF6, PIGQ, CENPT, MACROH2A2, ARHGAP32, B3GALT5, HTR5A, SMYD5, GRINA, PCLO, DMBT1, OR2L5, CERK, FBXO45, OTUD4, ADCY5, HADH, RNF26, EEF2KMT, ALOXE3, CHL1, KIF5B, HCAR1, STXBP5L, ADAMTSL3, PCDH9, PARD3B, TACR2, FFAR2, PDGFC, TBC1D8B, CNTNAP4, AGBL2, ABLIM1, PRX
Column: 41389_2022_411_MOESM21_ESM.xlsx-A7SX-gene
Caption: TCGA-SNP

Genes (50): KLHDC8A, DDX59, DLL4, TAF4, CAMK1D, PLEKHH2, RYR1, KCNK3, PCDHGA2, NUDT6, FBXO44, TIE1, NPAT, CCDC8, ELP1, SLC1A3, OR13C2, TMEM132D, UNC13C, OR11H12, KMT2B, TXK, FAM135B, ATAD2, CYB5R1, TP53, TECTA, RXRA, KRAS, MAPT, UBR2, VWA8, TRIM68, ARID1A, XYLT1, HOXA1, MT1M, SALL1, DRC10, RIMBP2, SGIP1, HOXB3, ABLIM1, DNAH5, LTBP2, FLG2, KRTAP4-3, SSTR1, MTNR1B, ZNF154
Column: 41389_2022_411_MOESM21_ESM.xlsx-A7TX-gene
Caption: TCGA-SNP

Genes (294): MACF1, VCL, TLK2, RPP40, FSD1, LRIG2, CENPN, MYO5C, SMAD4, NUAK1, ARB2A, DENND4C, AFDN, MYO18B, FGGY, HMGCS1, OSGIN2, EML5, ENOX1, PHACTR3, COG2, ZNF14, CENPE, ARHGAP15, SLC6A18, MYADM, C19orf18, NFX1, CAPZA3, NLRC4, PKP4, MYO9A, DHX34, TLR1, DLK2, PALS1, ZNF75A, MYCN, SERPINB2, ATP8A2, MACROH2A2, TSSK3, CCDC63, MCM10, PHKB, CHEK2, CEP350, RSPH4A, PRSS3, STAG1, CTCF, ASB8, GTF2H3, RAB14, RICTOR, RPL34, NSG2, SNAP29, ATF1, TIMM50, TRIM2, IQGAP2, MYO1E, RECK, DNAJC13, PPP1CC, TNRC6B, ABCA12, DNAH8, UBE2D4, PRDM10, PTPRZ1, DNA2, ARHGAP12, TSKS, EPRS1, HECTD1, F13A1, BRD8, CIP2A, GABPB1, YTHDC1, ELMO1, PCM1, MEF2C, GSTA1, SMC5, IPO5, CD99, DRC8, MYEF2, CYP2A13, STXBP4, CMBL, SCN9A, LIMD1, EDEM3, LHX5, FLOT1, MYOF, GABPB2, MLKL, BRWD1, SMAD7, NOM1, FOXI1, OARD1, MORC2, GRK3, MYO6, RBM17, COL4A2, ADD2, WSCD2, PXDNL, CALB2, FRY, NUGGC, ADAMTS9, RREB1, GFM2, PLCB4, ART4, GP6, WDPCP, CUL2, HNRNPAB, SLC23A2, SLIT1, DYNC1H1, PDE4D, GPSM2, S100A10, AKIRIN1, RGS12, NR5A1, MYO1B, APOBEC3B, JMJD1C, TCP1, GTF3C5, PGD, USP6NL, BMP2K, NCKAP1, ZW10, SERPINI1, DRC7, CNTNAP1, ASPM, CENPH, TSPAN33, RPAP3, DNAI3, VPS50, CHST11, ADGRA3, MEP1A, RP1, ATP8A1, ASH1L, DISP1, DNAI4, DGKI, LIN9, FER1L6, GRHPR, BAZ1A, CNTNAP5, MYO3A, BPTF, MYH11, RWDD2B, UBE2J1, ARCN1, DENND5A, ECT2, PSME4, EDEM2, CPSF6, CSMD3, IL17RB, SLC25A40, RALGAPA2, MTERF3, SLC35B3, NXPH4, NNT, WEE2, KBTBD3, SLC26A7, GIT2, GSDMB, CNTN6, BRWD3, PTDSS1, USP9Y, SAMM50, MMP14, MTMR1, WBP11, PGA5, ANK3, CLTC, PDCD11, NEB, MED16, AFF3, DDX46, TARDBP, TTN, COXFA4, TIMELESS, ZC3H15, YWHAH, ZC3H18, PIERCE1, NOL4, ACSL6, KRAS, YWHAQ, KYNU, MYH10, DPY19L4, ZNF497, IFT88, IQGAP3, AMFR, HDAC9, APOB, ARHGAP11A, DEAF1, MGAT3, NPAT, NSMCE2, GABPA, PDE6D, LRFN2, TAOK2, CEP104, PRPF3, ABCB4, LRRK1, LXN, USP16, CDH4, KIF13B, TFB2M, TTC13, PIK3CB, ABCA5, KCNH8, PTPRF, ISY1, DDHD1, TGFB2, TDRD1, PTPRG, RGS22, REV3L, DDX60, RPS4Y1, NPR2, ZC3H7A, PBK, DHRS9, TEX9, RTN4IP1, CTSC, KATNAL2, CROT, KLHL31, SPATA18, SLIT2, STK38L, ADAMTS2, AP3B1, PRMT9, ZNF512B, TRPC3, NDUFS1, DOCK10, USH2A, SLC25A13, ANKEF1, PALLD, AADACL4, FAT1, OTOGL, C14orf39, SAV1, SERPIND1, NGLY1, LMNB2
Column: 41389_2022_411_MOESM21_ESM.xlsx-A89D-gene
Caption: TCGA-SNP

Genes (44): CACNA1C, ANKRD27, OGFR, KIF4A, TMEM270, ACTL9, ACTBL2, HNRNPC, SH3TC1, SLC38A12, AMFR, ADGRV1, NCOA3, NLRC5, ATE1, SAMD7, SLC1A4, TBP, HMGB3, ACIN1, LRRN3, CCSER2, FRG2, KBTBD6, BRINP2, TSPAN11, CD1B, PCMTD1, ANKRD24, TEAD2, OR2A7, FAM171B, STAG2, OR8K1, CALCA, MYO1B, SLC6A19, LZTS2, ADAM2, KCNA6, CBLL2, PCDH19, ANAPC2, ALX4
Column: 41389_2022_411_MOESM21_ESM.xlsx-A8F3-gene
Caption: TCGA-SNP

Genes (94): ANKRD2, COL4A1, RIMBP2, NANOS2, PHIP, SGSM3, OR2K2, GNB1L, FARSA, MUC16, FZD10, BMP1, ROR1, KRAS, VCL, FGF13, ZNF536, PAK2, DGCR2, MDGA2, PDCD11, MAGEE2, RPS6KA6, ZFHX3, BRWD1, UBE2D4, ATRNL1, ARHGEF15, EPHB6, LMNA, GPC4, PCDH15, NFKBIZ, CTNND2, NIPA1, SLC6A1, INSRR, RNF43, TTN, PCDHA9, SPON1, LARP4, ASS1, ELOA2, GATAD2B, UGDH, OSBPL11, INA, HSF5, RNF41, KIAA0825, DNAAF3, ANGPT1, ARHGAP36, VAX2, ABCA13, HERC5, SEMA4C, NCOA3, GPR4, LILRA6, CHEK2, CCDC178, BSND, HECTD1, PPL, DNER, POLR2A, PLEC, MYH4, ZNF709, SAMD9L, COL11A1, MECP2, TRPC7, TRIM67, HMGB3, GRIK2, ZNF208, CYP11B1, RSPH3, LRRFIP2, RBP3, VRK1, COL1A2, GNB2, PASD1, MCTS1, DPYD, TMEM132D, ZXDB, FBN2, BCOR, HERC2
Column: 41389_2022_411_MOESM21_ESM.xlsx-A8LH-gene
Caption: TCGA-SNP

Genes (47): ARHGAP22, SPMIP9, RPS3, TNFAIP3, KRTAP4-7, SV2A, BEST1, RIMS2, NDEL1, STAB2, NPAS3, SKOR1, PRG4, POTEG, TTC13, MLLT3, CACNA1B, WAPL, POGLUT3, CDC27, NLRP13, NEB, UBXN11, TNC, ZNF285, FAM47A, OR5A1, PLRG1, SACK1H, SLCO3A1, CCT3, USH2A, CXCR4, SLX4, RNF40, SERPINF2, ANKDD1A, KRAS, DICER1, ESPL1, CD207, TAS2R20, MYBPH, OR2M5, NUDT10, ZNF7, NLK
Column: 41389_2022_411_MOESM21_ESM.xlsx-A8P0-gene
Caption: TCGA-SNP

Genes (67): CYP4X1, SLC30A8, RPSA, LRRC4, DEF8, FAM47A, INTS14, CORO1B, SLC36A2, PLCXD1, MUC5AC, OR5M8, USH2A, OR10H4, ACADM, ZNF681, TGIF2LX, TLR5, PSME4, WDR17, KIAA1210, EYS, SORCS2, ZSCAN2, ASIC1, MCF2L, TXK, NAIP, AKAP19, SATB2, SLC10A6, NBPF14, TLR3, YY1, ECD, GABRG3, ANKAR, BTRC, KRTAP24-1, CDHR1, METAP1, TYRP1, SMC2, KCNQ5, UGGT2, IKBKB, PZP, PTPN11, HDAC9, MATN1, CREB3, SPAG16, MYOM2, SEC31A, C9orf43, NPY1R, ZNF761, TRPM8, EPHB2, ZSCAN1, IFT46, KRAS, MYF6, PKD2, PTBP3, DSCAML1, INTS13
Column: 41389_2022_411_MOESM21_ESM.xlsx-A8P1-gene
Caption: TCGA-SNP

Genes (63): SCN9A, PDE4DIP, CYP21A2, TRPM4, RPS6KA2, HDAC4, BCLAF1, TNFSF9, CCDC38, SLC44A4, MYO5B, NAV3, USF3, OCA2, OR2J3, COL5A2, P2RX1, PTPRN2, RNF213, FOXR2, IPO7, EPHA6, ADAMTSL1, TMEM176A, ZNF407, CACNA1B, GDF3, PAPLN, KLHL4, CEACAM6, PCDHB7, EIF5, GP2, EML5, TYRO3, VPS13B, COL20A1, KCNA4, KRAS, MAK, PSG1, FRG1, CPAMD8, ARHGEF12, ZNF285, CHD3, HSPD1, M1AP, RAI1, B4GALNT1, CENPC, AP3S1, DIDO1, HERC2, CYP3A43, VEZF1, IRAG2, RNF43, SIAH2, KANSL2, NRXN1, TCHH, CSMD3
Column: 41389_2022_411_MOESM21_ESM.xlsx-A8RM-gene
Caption: TCGA-SNP

Genes (65): AP3B1, NRN1L, LILRA1, HERC2, KMT2C, SORBS1, HNRNPC, TP53, MED12L, RIMS4, DSC3, TOR1AIP1, WNT6, SYCP2L, PCDHB7, IRX2, FXYD3, HOXA1, C6orf118, RAMP3, DAAM2, KRT34, NUDT21, RPS6KB2, ATP2B1, ANKRD35, BCL6, KRT1, MYT1L, PPP1R16B, GDI1, SLCO4A1, ANGPTL5, MUC16, SYT10, AGXT, FMN2, GAD2, LOXL2, DNAH10, PSG7, OR51G1, ANKRD34A, CAVIN1, PABPC3, PDZRN4, GALC, LRP1B, HLA-DRB1, BCORL1, RNF31, PCMTD1, TUBA3C, PCDH1, OR12D2, KRAS, KEAP1, TRPV6, OR13C3, UNC13A, KCNA5, SLC25A48, IFT140, TPTE, COL4A5
Column: 41389_2022_411_MOESM21_ESM.xlsx-A8RO-gene
Caption: TCGA-SNP

Genes (132): CRYAA, ZNF451, HNRNPC, KDM1A, VPS35, HTATSF1, RRAGB, HERC2, GAS7, SETMAR, TNFSF14, NIPBL, NUP107, PIK3CB, ARPC5, SLCO1B3, STX4, CHIT1, LIMCH1, EPHB3, DCTN1, MAML3, SRRM2, CLSTN3, FAM47C, CTNNA1, KIF27, MCHR2, GRK3, XIRP2, SYNE2, KRAS, FES, SULF1, C14orf39, PCDHB7, MIB1, NSD3, MAPK12, GOLGA3, TUBG1, ASPM, SLC47A1, RBSN, EHD2, GTPBP4, TMEM245, COL5A2, TNKS, OGDHL, ARFIP2, OR6C76, ZNF516, DLC1, NAA35, SCRIB, BET1, CELSR2, GPR107, SMARCC2, MPHOSPH8, RELN, PHF20L1, STAT5B, PCSK7, SAR1A, BLTP1, DDX50, EP400, CCDC24, PXDN, FTSJ3, PRSS1, DCTD, VPS37B, DNER, NUB1, TRAK1, HBS1L, MACF1, TEX2, DYNC2H1, SNX14, DNAH3, SRL, WNT2B, MPPE1, IPO5, DDX55, CNTN4, HLA-DRB1, ATG16L2, MCTP2, NEK1, ABCB5, SRGAP1, SETDB1, CPNE4, PRAMEF1, CELF3, DOCK7, NFKBIB, XAF1, HAPLN3, MUC5AC, PDHX, ANKDD1A, VANGL1, DOCK10, CRYL1, LRP12, ITGB2, AXL, JPH1, LRRC4B, ALMS1, IKBKE, BMPR1B, DNMT1, KRT6B, MAN2A1, OBSL1, MRGPRE, LRRC28, TRIO, VWA8, KLHDC2, PHIP, STEAP1B, CDH23, UVRAG, CLYBL
Column: 41389_2022_411_MOESM21_ESM.xlsx-A8RP-gene
Caption: TCGA-SNP

Genes (67): BCLAF1, CREBBP, ZNF280B, CLSTN2, OR10H1, EPHA5, TIGD4, FGFR1, TP53, PRSS3, MAGEB6B, UTP20, PCDH17, ANKRD30A, NASP, OR12D2, VWA2, ANKRD11, COL11A2, AFF3, RYR3, COL28A1, SYT2, HTR1A, KCNMB1, STK40, UTP4, RFPL1, AMER1, ADAM30, HLA-DQA2, MUC5B, TLX2, CCDC181, SEMA3E, ABCD1, PCDHGA1, KLHDC7A, KRTAP11-1, OGDHL, TFDP3, FRMPD4, ATP1A3, PKHD1L1, PLEC, HFM1, ADGRD1, ZFHX4, KRTAP8-1, GFPT2, KCNC1, HK3, UPK1B, PCDHB3, ACHE, PCDH8, CAPN3, FLNA, ELAVL4, OR51E1, ATP11B, DOP1B, KRAS, PARP4, ZNF285, DPYSL5, USH2A
Column: 41389_2022_411_MOESM21_ESM.xlsx-A8SY-gene
Caption: TCGA-SNP

Genes (1099): CETN1, RAVER2, DNAJC1, KIFAP3, TGFBRAP1, BCL7B, CLPTM1, NEXN, PRMT7, RAD1, RNF217, PPEF2, GALNT17, KAT2B, TAF3, VPS51, CDH4, VPS37B, PIK3C3, SNAPIN, TXNDC8, POMGNT1, FAT3, ICE1, ABTB3, POLR1D, SPMIP4, ANO9, KRTAP10-4, MRPL20, SCML1, OSMR, INTS10, CLEC12A, DNAH3, DST, MPHOSPH8, EGLN1, TEX15, SLITRK2, GK5, IFI44L, NCBP3, THUMPD3, MED12, JAG1, XIRP1, ZNF14, MS4A3, KIF18A, GNPTAB, ZNF280A, BANK1, RHEB, HOXB3, CR2, YPEL1, C19orf18, PARP8, WASHC4, PARVG, AKAP6, SLC27A3, PSMD1, C4orf51, TRRAP, CCNB2, MED14, SLITRK6, EML1, ORC5, AKR1E2, TFE3, CEP76, PPP6R3, NUDT16, TEX26, SQLE, PIK3CA, CARD11, GRIPAP1, TRAF3, NPHP1, CSMD1, TRIM31, TSC22D1, ESCO1, VPS33A, KLRC1, LRP1, CSMD3, CDC6, ERCC5, PARL, RAPGEFL1, CCDC157, OTC, ORC4, GIT2, TPM1, CNTRL, BACC1, ASPH, ABCB6, PRG3, FASTK, PLCH1, PTPRD, KPNB1, FBXO25, PMPCB, DNAJC8, ATR, CDKL2, MPIG6B, KIF5A, MPZL1, SYT14, KCNT2, FRMPD1, KLHL23, HIKESHI, BLTP1, PHC2, EIF3M, ASPM, FLOT1, TMCO1, SSUH2, MYO5C, STXBP3, BMP1, S1PR1, DAP3, CHL1, CRNN, NLGN1, TM9SF2, NEB, CDC123, TCF4, ASXL3, KIF15, EDEM3, RUBCN, RGS6, EXOC1, ADGRF5, LPIN1, BLNK, APPBP2, PLVAP, POLR3A, TRNAU1AP, ADAM7, UBASH3B, ANKAR, SLC1A4, CLN5, IGF2BP2, IRAK3, AGAP1, CRLF3, SENP1, CILK1, SMC4, CMTR1, LRRK1, GBE1, AIFM1, CDCP2, PRP4K, AFP, SEMA3E, CDC42BPA, MYO1C, PLPP3, SMARCA5, PARVA, MYADM, HTR2A, ISY1, TAB3, ZNF285, SORCS3, RNF13, GPR179, ACAP1, ZNF772, ZNF860, SULF1, F13A1, CNTNAP1, TTF1, SLC6A7, TMF1, PLOD2, FOXP1, FAT2, REV3L, SLFN12, HBS1L, KRTAP9-9, SORL1, CTR9, FAM217B, PLXNA1, CYB5R3, MTREX, COL28A1, KCTD13, CYLD, MDN1, TMEM132B, KRAS, EEIG2, PRKD2, PCDHB15, TBC1D31, POLE2, TRIO, NAA25, ANGPT2, CEP55, PACSIN2, PPIL4, RHCE, SENP7, ZCWPW2, GABRG3, RBL1, RP1L1, PUS7, GAN, ZNF521, POLR1A, VSX2, ZNF835, PHF21B, CCDC106, REV1, ZBTB11, PCGF5, CFAP65, ASB15, SLC12A2, EIF2S3, PPP1R13B, MYCN, UVRAG, RPL3L, UBE2T, TASOR2, CDH1, TLE3, NUP107, CACNA1B, NIPBL, ACSL3, CPE, PPIH, PJA1, PROZ, TAX1BP1, MYOCD, UBE2H, MSRB2, NCOA3, ACSBG1, PSMD6, SIPA1L3, ABR, RAD17, BTAF1, ATP11A, RAD54B, RAB25, TUBA8, DNAJC2, PKDREJ, FAM135A, ERCC4, CTNNA3, NSMCE2, DCP1B, VCAM1, TUBB4A, ZNF200, SLK, PTPN4, PRKCH, PTPRC, HTT, NEO1, PDZRN3, ZNF585A, STAT1, UGT1A6, ABCD3, KRT27, KRT75, ANKRA2, NAAA, MFN1, LRP1B, NFE2L2, GINS1, SACK1B, DOCK1, ASH1L, RUVBL1, USH2A, FLT3, HACE1, TRAFD1, TRMT10A, ITK, AXDND1, SPTA1, VILL, TBCE, PLXNA4, RASA1, HNRNPLL, STYXL1, GDPD1, COLEC11, RIMS2, STX2, RAG1, TMEM218, KIAA0513, AP5S1, SETX, CACHD1, ATF7IP2, KIF27, FBN1, TCN1, GARIN3, RTTN, SHOC1, SCOC, MLPH, ETFDH, LRSAM1, DISP3, MAPK6, PTPN21, EIF4A2, METTL5, GPR75, ZNF547, NDEL1, CEP63, CENPU, WDR35, NUP37, WNK2, NHS, PEX7, CCNYL1, TMC5, RHO, TSC1, SLC22A12, LMOD1, DNAJB14, ARMCX1, PANX2, GNAQ, SEC14L3, FBXL8, HOXC8, ATP8A1, CKMT2, LATS1, EPHA6, TRIM10, DNAH9, ADGRE3, MYO15A, ITPR2, GATM, ATP6V1C1, RNF38, IGF2R, KRT74, TBC1D2B, BLTP3B, AASS, SLIT1, ADGRG6, C6, SUGP2, MRRF, GPR174, MTOR, MVB12B, ACIN1, ASXL2, GSTA3, ATP13A3, IFIH1, DNAH2, SLC9A6, IKZF2, MAP3K13, DDX21, LRGUK, ADA2, STOX1, CNOT10, MIA2, SEL1L3, FRMD4A, DNAH1, PRDM15, SETD2, TPR, PBRM1, PARP15, FILIP1, COXFA4, ADAM17, AZI2, ZNF136, RPL34, DNAJB5, SACM1L, KCNK3, GET1, FAT4, HTRA2, ZNF106, RBM48, MCM9, DHRS9, VWA8, ZFR, OR1A2, ADORA2A, PRKDC, PGAP1, ST8SIA6, DNTT, UNC13A, DCD, CTPS1, C8orf34, ATP11B, EAF2, WHRN, TRIM29, LACC1, TICRR, ASMTL, RBM12B, DNAAF4, SALL4, GRK6, RAB3GAP2, GTPBP10, RANBP17, PCDHB16, VEGFC, PDE6A, CCDC138, PDE3B, ASB8, NAA16, RO60, STK31, DOCK9, EHMT2, PPP2R1B, CCDC18, LCP1, OR1L3, CDC27, DHTKD1, AADACL4, HSF2, CENPH, CD164, RBM8A, LDB1, CCDC71, GLI3, SERINC3, STAG2, LCN8, TEKT3, DNMT3B, SMC5, IBSP, COPS4, GSTT2, SRGAP3, STS, PIBF1, LSM14B, ACTG2, RTCA, ACADSB, SLC22A16, ZNF326, GORAB, QSER1, CCDC66, IGF2BP3, PCDHGB6, FBXO9, TMPRSS15, CSPP1, LXN, ATP10B, SGPL1, ZZZ3, IFRD1, TTLL7, FOXN2, LYSMD2, BOD1L1, PPFIA1, GIGYF2, WNT7B, H6PD, RALGPS1, TULP4, MDH2, FGD6, TESC, DNA2, OTUD4, CERS6, ANKRD49, RAD21, MET, EFHC1, MCPH1, VPS13A, OSGIN2, CD46, MUC5AC, CYP20A1, MAMDC2, SNAPC3, KYNU, ASCC3, IPO5, EFCAB7, GLOD4, KIF23, SLIT2, PAFAH2, SLC38A9, PCDHGA2, ABCA1, TNNT3, RPL4, TBC1D1, FBXO40, VPS13B, MMS22L, LUZP4, STK16, TP63, CABIN1, KIF5B, CARD9, SLAMF6, DYM, NSD1, ARHGEF10, KRT12, REPS1, DCTD, ABCB11, NEMF, RBM39, ABCC4, NDOR1, CYFIP1, NBN, MYEF2, KLHL31, PCP4, RUFY1, MYCBP2, STOML3, DNAH7, RB1, SGTB, METTL25, SLC16A14, INSR, SWAP70, NHLRC2, JCHAIN, NIBAN2, KIDINS220, GPR137C, GINS4, MYO6, PARK7, ZNF365, FAAP24, GAL3ST3, IFT57, PCOLCE, CLDND1, SBF1, PIK3R4, ARMC8, NMD3, CEP85, EGF, UBR5, SAMD8, TMTC2, PRSS50, USP36, CP, BCL10, TP53, HADHB, COG5, CLK2, XPO7, TMEFF1, SMARCA2, ADAD1, CATSPERT, SIRT2, PRDM5, FGF2, NOL4, PIK3C2A, OLFML2B, LCMT1, GABRB1, TAS2R14, RIC1, GADD45A, CDH11, ATP11C, COL4A3, ATF2, CNOT4, G3BP2, NECAP1, TSPAN32, ZNF429, TENM1, HERC5, YWHAQ, MAP3K5, CROT, GPM6B, GABRA4, ZNF644, OR52E8, KRT6B, PCNX4, WDR17, DIAPH2, SEC24A, SUN3, MIOS, EHBP1, CASS4, VAV3, PALS1, SHMT2, IPO8, IGBP1, RC3H1, SLC4A1AP, EP400, KALRN, CSDC2, KNG1, CCDC73, PIWIL3, UBE2D4, HECTD4, PYGL, PCYT1B, EMC8, P2RY13, OR2M2, NT5DC3, NOX1, CNOT1, SNX18, FRYL, TTC38, FLOT2, USP14, EPO, LIN9, TTLL5, NFXL1, BCO2, PTPRG, LRP2, CDHR5, RB1CC1, ATP7B, PRPS2, RAB35, PTCHD1, BRD8, MIGA1, ZC3H15, GABPA, DDX4, RC3H2, TECPR2, TMPRSS11A, PALLD, E2F3, DSCC1, DOCK11, ADGRA3, NAA35, UBA3, OXCT1, ZNF565, MYO3B, KCNA3, GOLPH3L, RPAP3, DGKB, APPL2, FBXL20, TTN, DIMT1, SAXO2, SYNE2, DZIP1L, FASTKD1, CRISP2, HINFP, DCLK1, STIM2, PCLO, MEP1A, PHACTR4, DNAH17, TAF5, GALNT7, U2AF1, USP6NL, RBM27, UTRN, RBM26, ASB7, MTMR4, PHGDH, POLR2B, OR13C4, CSF2RB, ABCA13, ATG7, RLF, ST6GALNAC1, RITA1, LUC7L, OR2K2, PSMA6, ARHGEF10L, WDR31, INTS14, SCARB2, NOSTRIN, SEC63, UBE4B, CREBRF, CKAP2, XPO1, SLC25A24, UGGT1, MAGEC1, CNGB1, NBEAL1, FKTN, ST7L, CDH2, TTPA, DDX60, TBP, DGKH, MARK1, TRPC7, CTNNA1, CAMK4, FZD6, ZNF493, KMT2A, TMOD2, MSH5, TENT2, TXNDC16, ZMYM1, UTP4, TIGD7, PPP2R5E, PLXND1, RAB3GAP1, OBSCN, NIPSNAP3A, RRM2, MSI2, DSG2, TNR, C2orf80, NT5C2, IL6, ABCA5, HIVEP3, MIS12, DNAH8, GNL2, OSTF1, AGMAT, VIPR1, ZBTB45, DNAAF1, RBCK1, ITPRIP, WAPL, BRCA2, CFAP53, BARD1, PPFIA3, COL9A1, RAB4A, PSMB8, EIF4G2, NUP93, PTCHD4, HOXC10, MBNL2, RIF1, SDHB, FMO5, IL1R1, PCDHA10, DCPS, MOB3A, ZNF416, CHGA, SGCG, SLC6A9, CFAP44, CDC73, CFAP43, ZNF292, GPAM, GAPVD1, GK2, UBAP2, MED16, NUB1, MYO1D, VPS50, DCHS2, PLEKHG1, PER3, SP140, GMPS, LRIG2, PAX6, YTHDF1, HMCN1, IVNS1ABP, MYO1E, CCDC174, TARDBP, SDF4, NBAS, PSMG2, RAF1, DOT1L, HCAR2, DSCAM, KCNH8, CMYA5, TSKS, PDE6C, PRR12, ATAD5, MRTFB, ADAM15, OR2T4, JMJD6, PHF3, RAP1A, CCDC90B, MYLK2, G2E3, DNAH14, EFS, RBBP6, MBTD1, FERMT1, DNAH11, RARB, AHRR, DDX46, SPTBN1, AFDN, BTRC, NPAS3, PNLDC1, TGFB2, KBTBD3, BLTP3A, MIB1, KCTD10, HERC1, KIF26A, VIRMA, STX4, KRTDAP, PLD1, MACF1, MAGI3, SYAP1, IARS2, SHANK2, TAB2, NNT, ABCA3, ZNF485, STAU2, MYB, VAV2, GPR137B, TNKS, DHX37, GRIP1, ANXA6, PROK2, IPO11, GDPD3, MYOF, ALOX5AP, GCC2, POLDIP3, PTCH2, RCOR1, KRT8, AFF4, PCM1, HAS1, TTC13, CIT, TMBIM6, DAPK1, PKD2, DNAI3, ZNF25, MAP3K1, TDRD10, REPS2, TRAPPC8, PRKACB, MIA3, RTL8B, TLN2, TENT5A, PHIP, ENTPD4, CRIM1, FER1L6, ENOPH1, ADCY1, KDM5B, SCAMP5, SYNE1, AGTPBP1, TNS1, DLL3, HPS3, FRY, CPNE2, SCAMP3, UBE2D3, ELMOD2, SI, CAB39L, GMIP, STK38L, CYP2C8, KRIT1, ALS2, PIK3R3, PHF11, HMGCS1, SDR39U1, CADPS, PI15, GON4L, SLC4A10, MTTP, PCGF6, HNRNPR, PAPLN, CEP112, RUFY2, PPP4R3B, TEKT2, DDA1, CDKN3, MICU2, PLXNB1, CD99, AP2B1, PTGER4, S100A10, VAMP3, GGNBP2, TRIM38, SF3B1, CDK7, USP48, IFNAR1, SLC5A10, IARS1, VPS26A, NFASC, CFAP70, SLC7A1, PTPRR, MUC6, GJB5, RBPMS2, GPR171, RGS12, MTF1, HSD17B4, NUP214, TLR8, NDUFAF2, LNPEP, GFRAL, ADAMTS1, FANCD2, MCF2L2, BAG6, TMEM132D, MIX23, MPP4, UTP11, TNXB, CST11, PHTF1, RUBCNL, PAQR9, UBTF, RABGGTB, MEDAG, ABCA9, CNBD2, CDK2, ADAM22, ULK2, VPS8, VPS13D, HERC3, GRIN2A, HEATR6, LIMCH1, RABGAP1, NF2, TSBP1, EML5, VWA3B, ECT2, ZMYND12, WDR33, DNAJC13, N4BP2, SLC25A20, MCEMP1, MST1, SNAP29, ZCCHC4, ANKS1B, ZRANB3, LMO7, PKD1L2, BST1, FAM114A1, P2RY2, NAALAD2
Column: 41389_2022_411_MOESM21_ESM.xlsx-A8T3-gene
Caption: TCGA-SNP

Genes (30): MUC16, RBFOX1, GPC5, KRAS, CACNA1B, PLXNB2, ZNF614, GABRQ, RNF13, PCDHGA10, ZSWIM2, NCKIPSD, PANK3, BICC1, MUC5AC, PTPN11, GUCY2D, CCDC172, USF3, ITPR1, ANKRD35, GSE1, BDP1, PRR21, ZBED4, RCN3, ARHGAP15, CD1D, SLC35G6, ARHGAP9
Column: 41389_2022_411_MOESM21_ESM.xlsx-A8T5-gene
Caption: TCGA-SNP

Genes (67): HOXA9, CYP2A7, TMEM45B, OLIG3, L3MBTL4, KCTD19, KCNJ12, PRSS3, ZMIZ2, CDKN2A, AGBL4, USP37, PCDHB6, THADA, UGT2B28, CDC27, CPAMD8, MYLK, UNC79, OR12D2, CD164, RBBP6, PARP4, FKBP6, DNAI3, ASH1L, TAS1R2, ALDH1L2, HCLS1, VEZF1, OR11H12, MYO18B, FUT9, WDR33, ONECUT1, GRIK3, LRP1B, TNXB, PTCH1, RMND5B, CPED1, LINS1, SP140, BMP2K, MAP7D1, SUSD1, NUDT10, KRAS, HTR2C, FOXP2, HYDIN, SYT9, SST, PCDHGA10, DKC1, PRELID3B, SAMD14, PABPC1, ATP12A, TRPC4, ADCY5, ATP10A, MYH13, ROBO1, C9, NCOA3, HERC1
Column: 41389_2022_411_MOESM21_ESM.xlsx-A8YN-gene
Caption: TCGA-SNP

Genes (36): KBTBD2, CACNA1S, LATS1, OR5H1, RBM23, TDG, MEGF8, COG6, SON, MRC1, GJA5, TSHZ2, NIBAN1, PRKRA, ROBO2, KLK15, SNX27, CACNA1I, FOXC2, ARHGAP5, ANK1, ZNF783, SCUBE1, IFT88, RYR1, ZEB1, CD1E, PTX4, IRF2, PRPF3, EGF, ZNF274, DST, VGLL2, EPHB3, KCNH4
Column: 41389_2022_411_MOESM21_ESM.xlsx-A9I5-gene
Caption: TCGA-SNP

Genes (28): KMT2C, KRAS, RMC1, APCDD1, SLC5A8, HDLBP, ZNF318, RYR1, CDH18, SMARCA2, OXSM, ZNF521, NELFE, GPR156, ZNF285, CDKN2A, RPTOR, CES1, PTHLH, HFE, PTPN13, RADIL, DDHD2, ANKRD24, DENND2A, DDX60, ARHGEF10, KRT6B
Column: 41389_2022_411_MOESM21_ESM.xlsx-A9I7-gene
Caption: TCGA-SNP

Paper: PMC9232547 (part 3 of 4)
